Gene lists read by software from the paper's tables and supplementary files (Rummagene). Names were converted to human gene symbols, whatever the organism studied; row order is not kept.

Genes (10): SLC22A1, IGF2R, FAM177B, MIA3, LIPA, SH2B3, WDR12, LPA, MAT2A, CARF
Column: NIHMS633391-supplement-1.docx-5-Gene_locus
Caption: quality control steps to identify and remove outlier samples and variants (see Methods and **Supplementary Figures 1–13**)

Genes (8): SORT1, ABO, APOB, PHACTR1, LIPA, LDLR, APOE, LPA
Column: NIHMS633391-supplement-1.docx-7-Locus
Caption: quality control steps to identify and remove outlier samples and variants (see Methods and **Supplementary Figures 1–13**)

Genes (10): GTF2E2, TSPAN17, ACTL6A, TMEM69, PDK3, ARHGAP10, ETNK1, LDLR, TH, SERPINH1
Column: NIHMS633391-supplement-1.docx-14-Gene
Caption: quality control steps to identify and remove outlier samples and variants (see Methods and **Supplementary Figures 1–13**)

Genes (10): TOB1, TH, ATF5, THTPA, ACR, LDLR, TAS2R40, TCIRG1, PCDHA2, SERPINF2
Column: NIHMS633391-supplement-1.docx-15-Gene
Caption: quality control steps to identify and remove outlier samples and variants (see Methods and **Supplementary Figures 1–13**)

Genes (10): OR6N2, BDP1, CFAP53, LDLR, PCDHA2, PKHD1L1, EPS8L2, SMAD5, CDX2, CCDC158
Column: NIHMS633391-supplement-1.docx-16-Gene
Caption: quality control steps to identify and remove outlier samples and variants (see Methods and **Supplementary Figures 1–13**)

Genes (6): NBEAL1, SMG7, APOC3, CHRM5, APOA5, LYRM1
Column: NIHMS633391-supplement-1.docx-23-Study; NIHMS633391-supplement-1.docx-24-Study
Caption: quality control steps to identify and remove outlier samples and variants (see Methods and **Supplementary Figures 1–13**)

Paper: PMC4319990
